Paper: PMC11489348
Gene lists read by software from the paper's tables and supplementary files (Rummagene). Names were converted to human gene symbols, whatever the organism studied; row order is not kept.

Column: mmc1.docx-1-Gene_smybols; mmc1.docx-1-GENEID; mmc1.docx-3-Gene; mmc1.docx-4-ID
Genes (19): MLKL, ZBP1, FADD, NFS1, CASP8, NLRP3, CASP7, CASP3, CASP6, BAX, RIPK1, CASP1, GSDMD, RIPK3, TFRC, BID, AIM2, IRF1, FTH1

Column: mmc1.docx-7-ID
Genes (168): CCL5, TNFRSF1B, TAP2, HLA-DOB, TMC8, GBP1, CD7, FASLG, TNFSF13B, CD27, PIM2, GZMA, FCRL5, CD48, UBE2L6, PDCD1LG2, MAP4K1, LAMP3, WAS, SLPI, LAG3, PLEK, IL10RA, ZC3H12D, IL2RG, SLA2, AKNA, PRKCQ, CCR5, CTLA4, IKZF1, TIGIT, GNLY, CD40, OASL, VGLL1, IKZF3, PRF1, HLA-F, GPR174, HLA-DMB, TRAT1, IRF4, BATF2, GBP4, AIM2, SAMD3, CASP1, TBC1D10C, IDO1, CD96, CXCL13, LCP2, PYHIN1, LAP3, CD52, BTK, CD38, ARHGAP30, KCNA3, CRTAM, CD19, NKG7, P2RY10, IL12RB1, HLA-E, SELL, PRKCB, SAMD9L, SH2D1A, STAT1, KLHL6, CXCL11, BTN3A1, CTSS, APOL3, CORO1A, EVI2B, CXCL9, ARHGAP9, MLKL, KIR2DL4, IL18RAP, CIITA, NCF4, IL2RB, CD247, PARP15, HCLS1, IRF1, SLAMF8, GPR171, ITK, LCK, RAC2, PLA2G2D, IFNG, TBX21, SLAMF1, TNFRSF9, CARD16, GBP5, PLAC8, ACAP1, ZBED2, ARHGAP25, ITGAL, PATL2, CD6, CD2, HLA-DMA, CST7, TAGAP, CD86, SLAMF7, FCRL3, CCR7, SIGLEC10, BIN2, TRIM69, CD3E, CD226, CD274, SASH3, LAX1, CD3G, CD53, LY9, PIK3CG, ICOS, SLA, SNX20, CXCR6, PTPN7, CD72, ZBP1, IL15RA, CCR2, NCF1, SAMHD1, CD3D, JAK3, ADAMDEC1, FGD2, NLRC5, GZMB, SCML4, CYTIP, EPSTI1, NCKAP1L, BTLA, APOL6, TAP1, IL21R, STAP1, CXCL10, APOBEC3G, TESPA1, PSTPIP1, SLAMF6, NCOR2, STAT4, PTPRC, CD8A, PSMB9, IRF8, SIRPG, CD5

Column: mmc1.docx-7-ID_1
Genes (169): CSF2RB, ANKRD44, GIMAP4, HLA-B, PIK3AP1, CCL8, C1orf162, IFIH1, BANK1, IRF9, SH2D2A, RASAL3, LTB, CD4, FGL2, IL2RA, TCL1A, MCOLN2, WIPF1, POU2F2, FCER1G, BTN3A3, GFI1, ISG20, UBASH3A, HAVCR2, PNOC, THEMIS2, OAS2, PARP12, GPR18, HERC5, DOK2, LST1, SPOCK2, SEMA4D, FPR3, CD80, PLCG2, DOCK8, TRIM22, NLRC3, WDFY4, CD74, RCSD1, APOBEC3C, SIT1, GZMK, LILRB4, MNDA, SEL1L3, MSLN, GBP2, HLA-DPB1, CD28, PSMB8, C1QB, PSMB10, ZNF683, IL16, TIFAB, TRAF3IP3, ACSL5, ITGB2, AOAH, TRAF1, HLA-A, C1QA, LILRB2, C16orf54, IFIT3, CCL4, TASL, ZAP70, KLRD1, IGLL5, P2RX5, DOK3, TNFAIP8, LAPTM5, LILRB1, FCRLA, C11orf21, GPR65, CD69, CD244, CXCR3, TLR10, FERMT3, HLA-DOA, SRGN, IL32, BTN2A2, GNGT2, LTA, C1QC, CCR1, FGR, MYO1F, PARVG, LAIR1, AIF1, IL12B, CTSC, CARD11, ETV7, XCL1, SAMSN1, PAX5, ICAM3, GMFG, IFI44L, ITGB7, INPP5D, NCR1, LYN, MS4A1, LILRB3, STAMBPL1, HCST, IL7R, XAF1, CD37, RASSF5, PTAFR, FMNL1, CYBB, APBB1IP, IFI44, OAS1, PTPN22, RAB33A, KLRB1, TRIM21, GPSM3, TIPE2, MS4A6A, CD79A, CYTH4, FCRL2, DOCK2, RTP4, BTN3A2, MEI1, VAV1, EN1, ZNF831, TNFAIP3, MYO1G, FCRL1, RASSF4, EOMES, IL18BP, SP110, HLA-DRA, PARP14, CD84, CMPK2, LPXN, PIK3R5, TFEC, CD40LG, PIK3CD, SERPINB9, MPEG1, THEMIS, LYZ, TLR8, KCNJ10

Column: mmc1.docx-7-ID_2
Genes (165): GIMAP2, PLEKHA2, CCDC88B, TNFSF8, PTGDS, TIMD4, SP100, NPL, SCIMP, SLC15A3, CD180, PDCD1, TYROBP, NMI, DAPP1, COTL1, LYSMD2, PTPN6, CR1L, ITGA4, BCL2A1, VCAM1, SYK, SH3KBP1, PPP1R16B, CCR8, PAG1, RNASE6, NRROS, B2M, EVI2A, TNFRSF17, IL18, TNFRSF14, CLEC12A, PRDM1, GIMAP1, MAL, PARP9, NFATC2, ST8SIA4, FUT7, CASP4, IL7, LY96, HLA-G, CPNE5, IGFLR1, LIMD2, ICAM1, C2, MZB1, GIMAP8, ASB2, LGALS9, HTRA4, IFITM1, SIGLEC1, HLA-DQB1, CSN3, RASGRP2, PTK2B, HLA-C, IGSF6, GZMH, SPIB, ADAM28, GPR84, MX2, OPTN, ABI3, ADAM19, EBI3, RUNX3, P2RX1, CR2, TAPBP, VPREB3, DEF6, GATA3, KLHDC7B, GRAP2, IL18R1, SAMD9, TOX, RIGI, MYO7A, HERC6, TRPV2, SLC7A7, P2RY13, TNIP3, RARRES1, GAB3, TCF7, APOL1, SOCS1, OAS3, SLC9A9, S1PR4, IFI16, SH3RF1, LCP1, SPI1, STX11, IL4I1, PPP1R18, MS4A4A, SP140L, MX1, CD300LF, GCH1, CD1D, RNF213, LAIR2, CLEC4E, NCR3, USP18, RSAD2, DTX3L, PLSCR1, MFNG, CTSW, TNFSF14, TMEM156, LGALS2, IPCEF1, GIMAP6, CD300A, CD79B, CLEC7A, IFIT5, CCDC69, SELPLG, IFIT2, FAM20A, HCK, TYMP, PLA2G7, CCL2, NFKBIE, HVCN1, C3AR1, ITGAX, CLEC2D, TMIGD2, LAT2, GZMM, HLA-DPA1, TXK, SLFN5, VNN2, BLK, CD163, GIMAP7, BIRC3, FLI1, BCL11B, IL21, DENND1C, GPR132, CMKLR1, RGS18, IL15, GPR183

Column: mmc1.docx-7-ID_3
Genes (167): UTS2, TOX2, CD14, TLR2, LRRC17, ETS1, LAMB2, REC8, LY75, KLRG1, CCL19, IFI35, APOE, DENND2D, LRRC25, TNF, ITGAM, CYBA, IFI6, PARP10, SLC12A2, SYTL5, RNASE2, ARHGEF26, FDCSP, AICDA, RGL4, PLA1A, HPSE, ACTG2, CD83, BST2, SPRED2, ALOX5AP, KLRC4, RNF152, SHISA6, SECTM1, CLIC2, BIN1, CLEC10A, HSH2D, LY6E, ENPP1, CD1C, SLCO2B1, PPP1R3C, PMEPA1, MARCO, RHBDF2, FRY, EDNRA, KIF21B, SLC2A6, IFIT1, CPVL, PI3, CETP, ANO1, RASGEF1B, EDIL3, PLCL2, CSF1R, TNFRSF13C, GBP6, PPM1K, CELF2, TAPBPL, LSP1, LY86, HS3ST3B1, EGFL6, DDX60, HHAT, ANKRD50, PLEKHF1, SYTL4, SIGLEC9, C1S, HSD11B1, MAGED2, IL12RB2, JAK2, CEACAM21, SOD2, PILRA, SPATA6, SNX10, EAF2, SHROOM3, GLRX, TLR6, FCN1, ERBB3, XIRP1, MEGF9, DTHD1, IRF7, CCR4, TMEM176B, ARHGAP32, C3, TSPAN33, FBXO6, APOC1, DPEP2, TNFAIP2, TLR7, CASP10, CD22, UNC13D, CHST2, PCED1B, CCL13, CD33, HK3, SLC19A2, FCGR2B, HELZ2, ISG15, EMP3, LILRA4, FCHO1, SPOCK1, CLEC4C, ABCD2, ST6GAL2, FCER2, P2RY6, HAPLN3, SLC2A5, NFAM1, RBM38, STK17B, MICB, PPEF1, CXCL16, TREML2, HLA-DQA1, NCF2, SNAI3, IL6R, DERL3, ANKRD22, CD8B, DDX60L, MYO5C, GALM, FCAMR, CCL18, FOXP3, LGALS3BP, CSF1, TMC4, ALOX5, CACNA1D, SGCD, ADA, MIXL1, C14orf132, DOCK10, IGF1R, IFI27, TLR1, PDE6G, MMP16, ARHGAP4

Column: mmc1.docx-7-ID_4
Genes (172): NME5, ITM2C, CCL22, GLIPR2, C1QTNF3, PTTG1, GAPT, BAIAP3, AR, GLI3, SCUBE2, CXXC4, BCAM, CAPN13, MSRB3, EEF1A2, COL5A1, PRKX, MLPH, NPNT, CNTN1, SYDE2, IRX5, ACADSB, BCAS1, TTC6, UBASH3B, WNT10A, BATF, COL10A1, ALDH3B2, ZBTB7C, EFCC1, C9orf152, IGF2BP2, POSTN, PIERCE1, MMP7, VNN1, RAB39B, SH3BP4, LONRF2, MEIS3, EMB, CCL17, REEP6, CD1E, CELSR1, GALNT7, GLRB, TBX3, SPDEF, FOXA1, SLC2A10, TMEM176A, ERAP2, CAPN6, RAB27B, PFKP, TLE2, STARD10, GRP, SLITRK6, SMIM22, IL27RA, TIMP3, SLC5A6, GPRC5A, RGS1, TMEM98, CHI3L2, MSX2, GALNT5, CCL7, HMCN1, THSD4, CD70, LMX1B, GPC4, SERTAD4, IL22RA2, CA12, TPPP3, MPP7, TNFRSF18, STMN2, TSPAN1, CCND1, TNFRSF19, MYB, KCNJ11, PSD3, IL12A, INHBB, SLC34A2, RASGRP1, ST6GAL1, CAPN8, CCL11, PDGFD, BMAL2, AGR3, S100A8, SHISA2, MRC1, ACOX2, ANXA9, KRT18, DNAJC12, RAB26, ASPN, ADAM8, COX7A1, CCDC24, FHOD3, GREB1L, CSPG4, ESRRG, TGM2, ART3, RERG, GAMT, BCL2L14, REEP1, SYTL2, RENBP, GBP3, MATN3, CXCL1, COL1A1, NPDC1, RHOB, ZNF703, NDNF, IER3, SHC2, PRR15, RBP5, MAPT, DACH1, ITM2A, SLC44A4, CDC25B, CAMK2N1, IL1R2, TSPAN13, DHX58, FXYD5, BMPR1B, FSIP1, CILP2, SPATA18, GSTM3, IL20RA, SLC39A6, LYPD6, ERBB4, ZMYND10, CSTA, CERS6, FAM174B, RHOH, NFE2L3, NUDT12, TOX3, CLSTN2, PRKAA2, BIK, HLA-DQB2, SLCO5A1, TDO2, CREB3L4

Column: mmc1.docx-7-ID_5
Genes (168): FMO2, SCNN1A, MUC16, AGTR1, SLC7A2, CMBL, IL20, AFF3, OMD, ALCAM, EPHB6, APOBEC3B, HMGCS2, GDF15, ORM1, VSIG2, HTRA1, CYP4B1, CLU, ASS1, A2ML1, IGFBP2, SRMS, SPTSSB, STK32B, STC2, ITGA11, PIGR, CYP4X1, CHIT1, COMP, CYP1B1, CLGN, ZG16B, WNT6, LIN7A, PPP1R14C, FABP7, COL11A1, L1CAM, PTPRCAP, COL2A1, KCNJ3, NAT1, PRLR, DEGS2, PLAT, PSAT1, EFHD1, HS6ST3, SCGB1D2, NKAIN1, CCDC160, PRELP, HORMAD1, ARNT2, CCL20, CD1A, PROM1, ADAMTS16, S100B, DNALI1, MMP9, COL8A1, TCN1, MSMB, UBE2C, PAX9, DHRS2, ABCC11, ABCA12, PADI2, CDKN2A, LY6D, GJA1, CYBRD1, LRRC31, AZGP1, CHI3L1, WNK4, ETNK2, AGR2, CYP2B6, FBXL16, CYP4Z1, GREB1, CLEC3A, CHODL, PGR, PIP, ABAT, SLC7A8, P2RY8, RDH10, TNNT1, ADAMTS15, B4GALNT3, SEMA3C, DLX2, ELOVL2, TMPRSS3, CEACAM5, MMP13, LRRC15, CACNA1H, TMC5, CPA4, GFRA1, KCNE4, LBP, SYT1, THBS4, S100A7, SDR16C5, ECM1, TFF3, NOSTRIN, ENPP5, CPB1, GABRP, MAGEA4, CENPW, AKR7A3, ACTL8, OGN, BNIPL, CCL21, CCNE1, KCND3, METRN, COL12A1, DEFB1, S100A9, STC1, SERPINA1, TMEM63C, TTC36, TFAP2B, INPP5J, COL3A1, SKAP1, TBC1D9, HSPA2, CHAD, ELF5, ANKRD30A, BPIFB1, NPY1R, AREG, AQP9, ESR1, GP2, DYNLRB2, NEK10, STAC2, TMEM45B, LTF, SCGB2A2, TFF1, SYNDIG1, PDZK1IP1, PTPRT, PDZK1, MYBL2, BMP4, TRIM58, MMP12, PHYHD1

Column: mmc1.docx-10-ID
Genes (450): DDX60L, IFITM1, BTN3A2, IL12RB2, FBXO6, EFHD1, STARD10, CD5, C16orf54, PLAC8, CHI3L2, FGL2, CASP1, PSMB10, TRIM21, TRAF1, RGL4, COL11A1, TNFAIP8, FAM174B, ECM1, HAPLN3, CD244, APOL3, ABCA12, CTSS, ZNF703, ACTG2, IKZF1, CCR7, FABP7, OAS2, TMEM63C, CD6, CXCL1, MAGED2, SERPINB9, GIMAP6, IKZF3, PPM1K, LCP1, STAP1, CCR5, CLEC10A, CR2, NCR3, TCL1A, CA12, NCOR2, ALDH3B2, RASSF5, CCDC88B, PIGR, AR, SLCO5A1, TLR10, CD3E, SCML4, C11orf21, KCNE4, PIK3CD, MS4A1, FDCSP, APOL6, ZNF683, AIM2, PPP1R16B, APOBEC3C, HLA-B, XCL1, PPP1R14C, SPOCK1, TNFRSF17, GPR171, FAM20A, PTPN7, CD226, CLEC2D, FMNL1, TMEM45B, HERC6, TFF3, ACSL5, STMN2, MEI1, IRF1, SEL1L3, RIGI, CCL22, C1S, IL7R, GZMA, IL20, SLC34A2, SIRPG, MEIS3, GPRC5A, GZMM, TNFRSF1B, HLA-F, SCGB2A2, ETS1, C9orf152, CD1C, CARD16, SLFN5, TNFRSF18, ARHGAP25, ASPN, GIMAP2, BTLA, CXCL11, TOX, IGLL5, RTP4, CD79A, PATL2, GBP1, DEFB1, CHST2, HLA-DQB2, APOL1, KIR2DL4, GLIPR2, DAPP1, FCRL3, PSTPIP1, CR1L, SPDEF, HLA-DPB1, CD79B, GLRX, BTN3A1, PTPRCAP, CAPN6, RHOB, TAP1, HLA-DMA, CD40LG, SPTSSB, SPIB, IFNG, SYTL5, CTLA4, PROM1, CTSW, RARRES1, MNDA, AKR7A3, FASLG, TTC6, NPNT, LCP2, TRAT1, ZBTB7C, NFATC2, COL10A1, ACAP1, CXCL9, IRX5, CLIC2, ERAP2, NFKBIE, SLC9A9, IL22RA2, TIMP3, SP140L, CARD11, PPEF1, STAT4, IL7, HS6ST3, NKG7, HLA-A, CD74, TMC8, IL12B, SELL, GIMAP4, ICAM1, DHX58, ICAM3, CCL13, PDCD1, TMEM98, CD3D, NFE2L3, GABRP, CD3G, CYTIP, CSTA, IFI16, BMPR1B, CPVL, ETV7, HLA-DOB, FMO2, EOMES, CXCL10, CXCR6, SLC2A10, FUT7, TBC1D10C, HLA-DRA, S1PR4, BIN1, PTPN22, MATN3, GBP6, ELF5, BTN3A3, SLAMF7, MYB, UBE2L6, SLC44A4, CCDC69, GBP2, PPP1R18, DEF6, DOCK10, TNFAIP3, PRKCQ, MSX2, ENPP1, FCRLA, CD8A, PTPRC, ICOS, LGALS2, LIMD2, DEGS2, ZBED2, HLA-G, GDF15, TAPBPL, CYP2B6, SH2D1A, SIT1, CRTAM, GIMAP7, PSMB8, NLRC5, CD1E, IL18R1, C3, SOCS1, PDCD1LG2, SLAMF1, HCLS1, P2RY10, CD38, SLA2, CYBA, TNFSF13B, IL16, TRIM69, BIN2, ITGA11, PSAT1, CORO1A, VPREB3, IL2RG, ABCD2, IFI44L, KLRC4, STC1, VGLL1, CCL19, PTGDS, TNFRSF14, CD2, PTK2B, BIRC3, IL27RA, ITM2C, GIMAP1, WNT10A, CD7, USP18, DENND1C, CCL5, CLEC12A, TAP2, FCRL1, IL18RAP, TIGIT, CTSC, NMI, TBX21, BANK1, PSMB9, IFIH1, IFIT5, CD53, PLSCR1, TAGAP, CLEC3A, TCF7, PRF1, EDIL3, RAC2, PLCG2, SAMD9L, ZMYND10, GBP4, PARP14, GZMB, GZMK, SMIM22, GAB3, SHISA6, CACNA1H, SAMD3, S100B, LCK, CD274, CST7, BTN2A2, CMBL, CCL17, XAF1, BCL2A1, MCOLN2, IRF4, EPSTI1, SCNN1A, LMX1B, KRT18, LTA, ZNF831, CHI3L1, AKNA, MAP4K1, IFIT3, LYSMD2, APOBEC3G, LYN, SLC7A8, TFAP2B, LAMP3, GZMH, LPXN, MMP7, THEMIS, KLHDC7B, TRIM22, RUNX3, JAK3, CASP4, CSN3, PAX9, CXCL13, TIFAB, SH3KBP1, ZAP70, IL2RB, CIITA, PPP1R3C, HERC5, GNLY, LY75, LAX1, CD27, CD247, HLA-C, RCSD1, MMP13, TYMP, CREB3L4, UBASH3A, IL21R, TNIP3, MAL, GPR18, CLEC4E, HLA-E, SPOCK2, ITM2A, IFI35, CD19, SEMA4D, KIF21B, PRKCB, IL15, WIPF1, STAMBPL1, CD52, IGF2BP2, ITK, CD48, CD40, KCNJ10, IL32, C14orf132, OPTN, MZB1, CMPK2, SH2D2A, SYDE2, DDX60, ANKRD22, KLRB1, LAP3, CD96, CEACAM5, BATF2, ARHGAP32, TAPBP, SYNDIG1, PYHIN1, SRGN, TTC36, EEF1A2, BCL2L14, NLRC3, ARHGAP9, GMFG, COTL1, GBP5, HLA-DPA1, CLEC7A, IDO1, IFI44, IRF8, PARP12, MLKL, CCR2, TESPA1, LTB, GIMAP8, P2RY8, STAT1, ARHGAP30, ALCAM, FOXA1, POSTN, SAMHD1, ZBP1, KLRD1, PLA2G2D, ABCC11, VCAM1, LY9, DHRS2, SP100, PLCL2, TRAF3IP3, CSF2RB, GPR174, LAG3
